Paper: PMC10962921
Gene lists read by software from the paper's tables and supplementary files (Rummagene). Names were converted to human gene symbols, whatever the organism studied; row order is not kept.

Column: VMS3-10-e1366-s001.xlsx-AnimalTFDB_3_0_results-ANIMALTFDB_3_0_RESULTS
Genes (21): AIRE, E2F7, EGR3, ELF1, EP300, ESR1, EZH2, FOXO3, FOXP1, FOXP2, KDM1A, RELA, RUNX1, SETDB1, SP1, SPI1, TCF12, TCF4, TCF7L2, TF, TRIM28
